Paper: PMC10928080
Gene lists read by software from the paper's tables and supplementary files (Rummagene). Names were converted to human gene symbols, whatever the organism studied; row order is not kept.

Column: 41419_2024_6586_MOESM1_ESM.docx-2-proteins; 41419_2024_6586_MOESM1_ESM.docx-3-Candidate_proteins
Genes (10): RPL28, RPS27A, SF3B3, DHX9, RPL11, RPL13A, NPM1, HNRNPA0, RPS17, RPS5
